Paper: PMC6964263
Gene lists read by software from the paper's tables and supplementary files (Rummagene). Names were converted to human gene symbols, whatever the organism studied; row order is not kept.

Column: ao9b02995.nxml--gene_symbol
Caption: × 10–29. The range of all 519 F scores was [4.251, 44.217] (Figure 4A,B). **Table 2**  mRNA Expression Results of the Nine Input Variables of the Model Based on the Combined Data of the Training and Validation SetsaANGPT1MED21AOX1PLP2HPNHPN-AS1EPHA10NKX2-3LRFN1TBPb
Genes (8): MED21 AOX1 ANGPT1 PLP2 NKX2-3 HPN LRFN1 EPHA10
